Paper: PMC13685762
Gene lists read by software from the paper's tables and supplementary files (Rummagene). Names were converted to human gene symbols, whatever the organism studied; row order is not kept.

Column: ijbsv22p8448s2.xlsx-Downregulated-Unnamed_1
Genes (207): ABCA8 ACTA2 ADAM19 ALPK2 AMOT AMOTL1 ANGEL2 ANKDD1A ANXA1 ARHGAP5 ARHGEF28 ARSG ATG9B ATXN2 AZIN2 BGN BHLHE40 BMP6 BRF2 C12orf60 C1QTNF1 CCDC33 CD248 CDC42EP5 CDH11 CDON CERKL CIMIP2B CLCN5 CLEC9A COL1A1 COL1A2 COL5A1 COL5A2 COL6A2 COL6A3 CPED1 CRABP2 CREB3L2 CRYAB CSRP1 DAB2 DCN DDR2 DEPP1 DES DLC1 DLD ECM1 EDNRA EMC10 EMP1 ENG ERGIC2 FAM151A FBLIM1 FBLN1 FBLN5 FBN1 FBN2 FBXL13 FEM1B FGF1 FGFR4 FKRP FLI1 FLNB FN1 FSTL1 FZD2 GCC2 GDAP1 GEN1 GFM1 GPC3 HAUS7 HDAC9 HDDC2 HLCS HSP90B1 HSPA12B HSPA5 IGF2 IGFBP3 IGFBP4 IGFBP5 IGFBP6 IL16 IQGAP2 ISLR ITGA1 ITPR1 JAK1 JCAD JUP KAZALD1 KCNH1 KCNU1 KDELR2 KIN KRT18 KRT8 LAMA2 LAMC3 LDLRAD2 LECT2 LGALS1 LGALS2 LOC102724652 LOXL1 LRPAP1 LRRC8D LUM MAPK7 MAPKAPK3 MCHR1 MED12L MICAL2 MMP1 MMP14 MOCS1 MT2A MTERF4 MTHFD2 MXRA5 MYL11 NAV3 NBL1 NDRG1 NFIB NGFR NIBAN2 NID1 NOC2L NOPCHAP1 NPR3 NYNRIN OAF OLFML3 OPA3 OXTR PCDH18 PCSK7 PDGFRB PEAR1 PGF PLAC9 PLEKHG3 PLK2 PLXNA2 POLR2B POSTN PRPF40B PRRX1 PRSS23 RANGRF RBP3 RDH14 RGS4 RIF1 ROR1 RSPH10B2 RSRC1 RTRAF RUNX1 SCX SERPINE1 SERPINH1 SHOX2 SIRAL2 SIRT2 SIX1 SLC12A7 SLC19A1 SLC27A6 SLC35D4 SLC51B SLC5A10 SLIT2 SMG6 SPHK2 SPRYD3 STK3 STRA6 SYNPO SYNPO2 SYTL4 TAGLN TBX15 TCF4 TDG TG TIGD1 TIMP1 TIMP3 TM4SF18 TPD52L1 TSHZ3 TWIST1 UBASH3A UQCC2 VGLL3 VWA2 YEATS2 ZFPM2 ZNF646 ZNF703

Column: ijbsv22p8448s5.xlsx-NPCs-gene_symbol; ijbsv22p8448s5.xlsx-NPCs-ensembl_id
Genes (27): ANXA1 ARHGAP5 ATXN2 CDH11 CDH8 CDON CTNNA3 DPYSL3 EXOC6 FBN1 FBXL13 ITPR1 KCNH1 KIF5C MED12L NAV3 NFIB NOVA2 OXTR PAH RSRC1 SERPINE1 SMG6 SRGAP3 TCF4 TSHZ3 YEATS2

Column: ijbsv22p8448s5.xlsx-1st_tp-gene_symbol; ijbsv22p8448s5.xlsx-1st_tp-ensembl_id
Genes (79): ACTN4 AGMO APBA2 ATXN2 BCAS1 BCORL1 BRAF C15orf62 CACNA1G CAPN12 CD276 CDH11 CDH8 CDON CHD7 DPP6 EIF5A ELP4 ERG FBN1 FBXL13 FOXP2 GALNT10 GALNT2 GRIA1 GRIN1 HNRNPU HS3ST5 INTS6 ITGA8 KDM3A KRR1 LNPK MAPT MED12L MYH9 MYLK MYO1E MYT1L NFIX NLGN4X NRXN1 NRXN2 NUDCD2 PAH PAX6 PCDHA1 PCDHA2 PCDHA3 PDE3B PHF3 PHIP POMGNT1 POT1 PRKCA PRUNE2 PTK7 PXDN RAPGEF4 REEP3 RICTOR SATB1 SCN8A SETD1B SLC6A1 SMG6 SRCAP TBX1 TLN2 TNRC6C TRAF7 TSPOAP1 UBE3A UNC80 WNT1 WWP1 ZBTB7A ZNF559 ZWILCH

Column: ijbsv22p8448s5.xlsx-2nd_tp-gene_symbol; ijbsv22p8448s5.xlsx-2nd_tp-ensembl_id
Genes (31): AHNAK ALDH1L1 BCAS1 CDH11 CNOT1 DPP6 FBN1 GABRB2 GALNT2 GPC4 IGF1 ITGA8 KANK1 KDM3A KRR1 MYH9 NAALADL2 NFIX NTRK1 PAH PAX6 PCDHA2 PCDHA3 PDZD8 PRKCA PXDN SCN8A SH3RF3 SMG6 TAF1C ZNF804A
